Paper: PMC8474937
Source: Rummagene, which extracts columns of genes from supplementary tables. Genes are given as human symbols even where the study used another organism, and not in the table's order.

Column: 13287_2021_Article_2587.nxml--Surface_marker; 13287_2021_2587_MOESM1_ESM.docx-4-Twin_pair
Caption: median expression (> 99%) of the surface markers CD73, CD90, CD105, and HLA-ABC (Table **2**)  Surface marker expression of ASCs isolated from MZ twin pairs at passage 5Leaner cotwinMedianCD14CD19CD34CD45ROCD54CD73CD90CD105CD146HLA-DRHLA-ABC
Genes (7): CD14 MCAM NT5E THY1 CD19 ICAM1 CD34
